Gene lists read by software from the paper's tables and supplementary files (Rummagene). Names were converted to human gene symbols, whatever the organism studied; row order is not kept.

Genes (39): ACAN, AGPAT5, ANTXR2, APP, BCAN, BGN, BMP3, CCL5, CD36, CD44, CD93, CERT1, COL5A1, COL7A1, CXCL2, CXCL8, CXCR3, DCN, ENO1, FBLN2, FN1, GP6, HABP2, HSPG2, LDLR, MATN2, MFAP2, MMP9, OSM, PF4, PROC, SDC1, SDC2, SDC3, SDC4, SRGN, THBD, THBS3, VCAN
Column: v1.xml-Table_2-Symbol

Genes (36): AP3D1, BAIAP3, C5, C7, C8A, C8B, C8G, C9, CFB, COL4A2, COL4A3, COL4A4, COL4A5, COL4A6, CXCL1, CXCL3, CXCL5, CXCL6, CXCR2, EPB41L1, FSTL3, FURIN, HDHD2, HP, IGF2, IGF2R, IGFBP5, ITGAV, ITGB5, SAA1, SAA2, SAA4, SERPINE2, SH3GL2, TGFBI, USH2A
Column: v1.xml-Table_2-Symbol_1

Genes (36): ADAM12, ADAM9, ADAMTS1, ADAMTS13, ADAMTS4, ADAMTS5, ADGRB1, C6, CCN2, CCN4, CCN5, CD47, CFP, FBLN1, ITGA4, ITGA9, LTBP1, MAD2L2, MAGI3, MMP13, OGA, PACSIN3, PTPN3, SCARB2, SHANK1, SHANK2, SNX9, SPON1, THBS1, THBS2, THSD1, TLN1, TNFAIP6, UGGT1, VEGFA, VWF
Column: v1.xml-Table_2-Symbol_2

Paper: PMC3150481
